Paper: PMC9729116 (part 2 of 4)
Gene lists read by software from the paper's tables and supplementary files (Rummagene). Names were converted to human gene symbols, whatever the organism studied; row order is not kept.

Column: 41588_2022_1236_MOESM3_ESM.xlsx-table_S4a-Unnamed_5
Caption: mutation, spanning pontine (n = 27), thalamic (n = 20), lower brainstem (n = **1**)  Supplementary Tables 1–7
Genes (2404): GSG1L, RYBP, GALNT2, KDM4C, TUBB2B, GAREM1, ADCY8, SH3RF1, TOGARAM2, SALL3, MYO18B, ETS1, ARHGAP39, SYT16, MERTK, ZNF611, MTX1, RBMS1, SHANK1, ADARB1, LYSMD2, GCK, SCARA3, ARRB1, ADAMTS16, PRDM15, KIF1A, HLCS, PDILT, TFPI, C11orf91, IFFO2, HERC1, KCNH8, MICAL2, LRP5, RASGRF1, CRB1, FAM167A, NDRG4, TMTC4, RAB2A, GNA11, DPF1, EVA1A, TYRO3, USP24, HVCN1, HIVEP3, EPB41L2, TBC1D30, HSD17B12, PPL, GLRA3, ZNF577, TUBB4A, DDX25, LSAMP, ZNF549, ATP1A3, MKNK1, RACGAP1, PTGDS, PEMT, COL9A1, GABRR2, CADPS2, LIMCH1, USE1, COL23A1, TIGD5, KCNS3, FADS3, SHISA6, CHRNA4, MYO1B, MRAS, GATA4, KANK4, PEX5L, VTCN1, FRMPD3, PCSK2, SH3RF3, TCTN1, ZBTB43, BIN3, SAXO5, GAST, PLEKHA7, TRPC7, ZFHX4, PKP4, CCN1, MRTFA, PHF21B, AGAP3, FILIP1L, DOCK3, SNTG2, PDGFRA, ELFN2, ANXA5, TRPM8, WNK3, ADCY2, NDEL1, SND1, CRB2, TREH, EGR2, HMGA1, GLIPR2, ARHGEF17, WDR62, KLF13, ALDH1A3, COL4A6, KLHDC4, SHKBP1, BCAN, LINGO2, ZDHHC22, SPRY4, ZNF763, GALNT15, OSBPL11, SLC25A42, TSPAN18, MICAL3, CERKL, HDAC9, DPP10, CHST11, LIMS2, BMPR1B, RAD21L1, CDK14, NAV2, SNX31, EIF3L, RHBDF2, GAS2L1, PIK3R2, NFIA, PTCH1, CMSS1, DLG5, DTNB, MYO18A, PAX2, CPPED1, GABRG3, DNAJC6, HSPB2, MEIS2, COA1, PLPPR5, HDAC2, FOXO3, ARMC9, CEP104, PDE6B, SLC38A10, CSPG4, KCNH5, RASGEF1C, BTBD16, HRH1, C10orf90, RCL1, B4GALT6, STOX1, ARNT2, ELAVL3, YEATS2, NDUFAF6, ICE1, GPR37L1, RABL6, SLC9A1, MAGI3, MAFF, SDC4, MBOAT2, ZNF250, SCG5, MMEL1, TGFBR3, FGFR3, ADGRL2, LARGE1, ZBTB7C, ZNF814, HEG1, HK1, FAS, CTTNBP2, CDK8, TMEM232, CHAF1B, ABCC3, TP63, EPHX2, KIRREL3, MAP4K5, MIF, GRM8, ADAM12, JAG1, AQP4, PXDNL, PPARD, NINL, TNFRSF21, ABCA8, TSHZ2, FBXL20, ATRN, TSPEAR, PCDHGB7, LAMC2, MTHFR, TP53INP1, SPSB4, ZNF177, GRIN1, RINL, HHAT, NRCAM, LGI1, NLGN4Y, PAK5, SYNE3, STN1, TUBA1A, KIF26B, WNT9A, LAMA1, GPR39, VAV2, ISG20, SLC28A3, MMP28, ARHGAP33, MAPKAP1, CUX1, NPIPA7, SCUBE1, SPARC, ZBTB8B, AMOTL2, SH3KBP1, TOP1, STX8, SMARCC1, AGFG2, MSANTD3-TMEFF1, INKA2, ANKRD24, SYBU, COL5A2, MYO1F, STUM, PFKFB2, BDH1, KCNN1, MORN1, SORCS2, PDE3A, MACROD2, RBFOX1, UGT8, CHST1, NADK2, FREM2, CFAP61, B3GLCT, GLUD1, ALPL, TBC1D22A, MCPH1, PDLIM4, MACROD1, PLXNB3, CHRM3, SLC38A12, OLFML2B, FRMD4B, MCF2L, CTNNBL1, KITLG, CAPN2, PRICKLE2, INMT, ZNF83, AMPD3, ADGRV1, GABRB2, DIP2C, TCEA2, SUSD5, IGF2, VGLL2, HS2ST1, DGLUCY, CACHD1, SNX22, MOK, FA2H, PEDS1-UBE2V1, LFNG, GALNT13, LRRC75B, RIMS2, EPN2, TNXB, MYBPC2, ZNF827, MAFA, MMP2, SPATA2, ZC3H15, GGN, PHLPP1, RPS19, NEDD4L, SIPA1L2, ZNF714, HOXB2, HAUS7, DIP2A, PEG3, HMGA2, GALNT16, STX16, MYO9B, SHISA9, WNT7B, MYLK4, ACOT11, PHACTR1, VSIR, CHST15, TESC, RAPGEF4, ADGRA1, PHF19, RALGAPB, TBC1D1, MICALL2, PIK3C2G, MTOR, HRK, COL9A3, ADAM19, WNT9B, RASGRP1, IGF2BP2, ARHGAP5, TRNAU1AP, RAB11B, EVL, HMX1, SART1, CMIP, EIF3H, NRF1, DNAH10, TNIK, C19orf81, PCDHGA3, DLGAP3, CCDC169, CNTN1, KCNIP4, LIPE, COBLL1, PWP2, PRKG1, NCOA6, ASCC1, PEDS1, GABRB3, ANO10, ADCY1, RPS6KA2, FDFT1, PCDHGA2, BEGAIN, CREB3L1, S1PR1, ARHGEF3, NR1H2, UPF1, HIVEP2, STK3, SCAMP5, YAP1, ABCA1, VGF, PRMT2, PDGFRB, ZNF782, PSD, POR, MOV10L1, HIP1R, EEIG1, RIMS4, KIF6, TOR1B, ANO4, MAST1, INPP4A, ATG7, DPYSL2, ATP9B, SLC4A4, SIAH3, SLC1A1, TNIP1, MGST1, CDH8, EXOC2, EZR, FOXP2, SPTBN1, SMAD3, TBC1D10A, GCNT2, SLC39A14, AP3M2, GNAS, IFT88, GLI2, GPR17, DAAM2, TMPRSS5, QKI, POLR3A, FHAD1, MICAL1, ZBTB16, FTO, KCNC3, MYBPHL, GLT1D1, EXTL1, MYO3B, ANKRD55, PEPD, TMEM74, PHKG1, C21orf58, DCAF7, MAP7, IRAG1, TRIO, LTBP2, TMEM217, BFSP1, FLRT2, LAMA2, DUSP16, TPD52L1, MMP16, PCDHGB3, LIMK2, SELENON, RALGDS, CERS4, ATP2B2, AGBL1, LTO1, SLC20A2, DLGAP1, GRAMD2B, BMP6, HAO1, AMOTL1, VTI1A, CCND1, CDKAL1, NIBAN3, PFKFB3, ACO2, NHS, TIAM1, SERPINA5, FGF2, CPNE1, SLC25A21, MYADM, CP, FZR1, SERGEF, PRDM8, LZTS1, IQSEC1, OLIG2, MSI1, PFKP, NCKAP5, DSEL, ALDH4A1, OLFM2, RAD51B, SEZ6, ABTB3, ZIM2, FSTL5, ZNF775, SLCO2A1, CLIC4, POLD4, ATG16L1, FANCA, SYNM, SNX1, PITPNM2, WSCD1, CLPB, BICC1, CYP7B1, ZNF608, SMARCA4, SP9, EHMT1, RUNX3, AATF, ARHGEF1, PPM1F, EYA2, FXYD6-FXYD2, NETO1, TCP11L2, SLC37A1, PLAC1, CMTM8, SEMA4B, AGAP2, MIF4GD, RNF215, CPAP, BPNT2, CDC37, SLC12A8, DIAPH1, TNC, GPC4, MAGI1, POMK, WARS1, PKD1L1, LPIN1, DPY19L3, FAM174B, PHACTR3, KCNQ2, AGO2, FANCI, DLGAP4, THSD4, FXN, POLR2F, RTRAF, DPYSL3, RALGPS1, PLXND1, PCDHGB2, EDAR, DIP2B, S1PR3, KRABD1, FERMT1, SERPINB9, SRC, HES6, ZBTB7B, ZNF488, EEF1D, SLC24A3, PPIL2, ATCAY, SLIT1, ZNF566, STMN4, LRRTM1, SFTPC, ISOC2, PANK4, PARD3, RBM20, ALK, NUP214, RDX, BANK1, TMEM184B, IL6R, CSRP1, HUNK, TNS1, ZFHX2, SIK1, RNF122, MGAT4C, RORA, LHFPL6, FEN1, SS18L1, MIDN, ZSCAN5A, MYO1E, IL4I1, PLPP7, BBOX1, MDGA2, RPH3A, PHYHIP, CD99, ODF2, ENTREP1, EPCIP, GLI3, CAMK2G, GRIK5, MORC2, CYBRD1, NID2, SCARB2, MTCL1, CBFA2T2, USP2, BRD4, RASGEF1A, TMIGD2, WWTR1, PPFIA3, DLG2, CUBN, AEBP1, DNAH17, AHDC1, NEU4, SCN5A, HES5, CAMSAP2, TANGO6, PLEKHB1, GATM, TTC7A, LGR5, TRPM3, LLGL1, QPCTL, MLLT6, ABHD2, FUT9, SLC27A6, NUP62, BMPR1A, SOX8, TNFAIP8, USH1C, ATAD2, GALNT9, ABCG1, NUDT18, DAP, RYR2, TSPAN15, ACTN4, GPAT4, LIMK1, ITGA1, C1GALT1, AJAP1, PRKAG2, CD2BP2, AP1B1, CACNG4, THBS3, SLC12A4, SMAD6, SEMA3A, KCNQ4, GEMIN7, KCNJ6, SLC35F1, SH3BP1, PLCD1, SYT6, PI4K2A, CABCOCO1, KCNG1, RGL1, ZNF695, BIN1, PLPP3, MAPK10, EPB41L4A, CPLX2, OAT, MNAT1, BRWD1, E2F3, ARPP21, MARK4, DUSP6, DYNLT4, RAB4B, HAS2, NEGR1, CMTM5, NLGN3, AKAP12, NTRK2, CCDC141, ABAT, BMPER, RTF2, CDC42BPB, GNG2, NSD3, RAB3C, RUNDC3A, GPR107, TEK, ZCCHC24, ZFP36L1, FBXL7, TAOK3, LIMD1, RBPJ, OSMR, PID1, VLDLR, RGS20, RANBP17, STXBP6, MLXIP, DYNLRB1, TBC1D14, ECE1, PEBP4, ZFPM2, CTNNA1, SPIDR, ZNF134, GNA14, ARHGAP20, COP1, SLC28A1, INPP5A, SLC13A4, SORCS3, CDKL1, ATP6V1C2, BCAR3, ST6GAL2, ILRUN, SH2B2, SERPINE1, RYK, TCEA3, MFSD12, FGF14, NCAN, MMP14, SPMIP3, EXD3, KNDC1, DLEC1, SPG7, KCNC1, HPCAL1, HTR4, GTF2A1L, SPOCD1, CD109, LMO1, SLC35F3, CACNA2D2, COLGALT2, SNAP25, MTCL2, ZNF626, CRYZL1, LIMS1, SPARCL1, FSTL1, ABCA2, DPYSL4, ANK1, MEGF8, CTU1, RBM33, SAMD4A, GALNT7, ABCA10, ENPP7, DDHD2, CCNE2, ROM1, HS3ST3A1, MAPRE1, TTYH3, SHD, TFPT, TMEM235, CADM4, NINJ1, KCTD7, ENPP6, PACS2, RCN1, NWD2, ANKS1B, STON2, SYCP2, MSH6, GMPR, CRCP, ABCC9, LAMA3, FMN2, TRAPPC9, FNTA, SLC27A1, ATP6V0D1, AVL9, NPM2, SLC26A9, GAD1, TMEM178B, SLC24A4, GFRA2, SLC1A2, ZNF423, MRPL48, CSF1, ARHGEF10L, FGD4, PNMA2, EBF4, BTG2, SMAP2, PTPRT, DHRS12, SPNS2, ARL15, BPI, SMIM3, BRINP1, CELF5, GLUL, STMN2, FNBP1, RAB3IP, RNF125, KISS1, C12orf42, ZFP64, LYST, SGMS1, PRDM5, RASSF2, ATP6V1H, EXOC6B, CACNA1B, HSPA12A, TPST1, SYT11, BAMBI, VSTM2B, BRAT1, RPH3AL, VAPB, LMF1, UNC5A, RXRG, TPH2, MYRF, SMLR1, HSPB1, PRKCE, FMNL2, EFNA5, DSCAM, PCDHGB1, LRP6, PLCB1, POU2F2, TLL1, SLC30A10, OSBP2, NRG1, RASGEF1B, TUB, ACTA2, EBF2, NOD1, HS3ST5, TUT7, SH3PXD2B, PLEKHG1, ULK1, SLC3A2, ERLIN2, ROBO2, NKX2-2, GRM4, PEX11G, PRR5-ARHGAP8, LRMDA, GPAM, EVA1C, NFATC4, TNN, LEPROTL1, ARFGEF3, EMP1, MRPL23, REEP3, HEMGN, SUGP2, PRKCH, RIMBP2, FBXO10, GRIA2, AK2, ZNF474, NPHS1, BRD1, SACK1D, CDX1, SOX10, CDC14A, ARID5B, SARS2, KCNK9, ABLIM1, SCEL, CBR4, RANBP3L, SIK3, DIPK1C, ITIH5, ZHX3, TMEM132B, AUH, SCRT1, LIMA1, PPARGC1A, YOD1, PIP5KL1, ZNF491, KCNK12, FSD1L, PRCD, CENPP, GSN, TMEM132D, PROM1, ZNF438, PCDH1, CDC25B, YJEFN3, KCNQ3, IQSEC3, NPAS1, MFAP3, ZMIZ1, SAP30BP, OPRL1, RNF170, CNKSR3, AKT2, LDLRAD4, KIAA1549, PRKAR1B, ABTB2, MC1R, DLK1, TRIM67, DAGLA, ECM2, EPHA7, AHCYL2, NEK4, MAP6, LRRTM2, TSHZ3, TBC1D4, MYH14, KCNT1, BRD3, NPEPL1, INSR, TMEFF1, CASZ1, TRIT1, POC1A, ARHGEF7, MLLT10, SLC9B1, SORBS1, EHD1, PLCH2, C5orf15, PRR5L, PITPNB, POLR1E, NEK10, XKR6, SPOCK3, BICRA, CHPF, SLC1A3, CNTNAP2, WIPF2, SCARB1, IQCJ, S100A16, SLC8A2, PLEKHG4, HOOK3, MAPK4, TGFA, CNOT12, GPC1, CNBD1, ZNF43, MAN1A1, DHRS3, ANGPT4, SERPINA3, IER2, TNKS, CACNA1I, CARD8, FSIP1, EFHC2, ADRA1D, CCDC6, LMNA, PHC2, GSX1, CNP, KATNIP, EHD4, PPP2R2B, MTHFD2L, GIPR, GLDC, UBIAD1, C12orf76, DTX4, ADPGK, HEY2, SIRT2, ZNF529, SLC6A11, PLXNB1, GCNT1, SLA2, ACTN1, CCDC61, PLEKHO2, TUSC3, DAPK1, KCNQ1, DLC1, PRLR, HES4, DGKD, CLN8, DDR2, PDE6A, DNAAF19, BMERB1, VMP1, ATP1A2, LMO3, PLCG1, ADAMTS12, CALN1, UNC5D, TAFA5, ZNF516, RIIAD1, DAB1, HMG20B, ABCA7, AHNAK2, MYEOV, STPG1, EDIL3, ST6GAL1, APMAP, KCNK10, ARHGAP26, MOG, UNC5C, ENDOD1, TTYH2, PCDHGC3, VIM, NOVA1, MET, ARHGAP8, JPH4, IQGAP2, TAGLN2, MICALL1, KANK1, XXYLT1, NFKBIB, MRPL37, CSMD1, ALCAM, UQCC1, MTSS1, FGD3, CELF4, NUDT2, KCNQ5, DNM2, TFEB, FOSL2, RETREG1, BPIFB1, DOCK6, GPM6A, CAMK2D, DNAJC5, USP6NL, PLXNA2, TMC1, PPP1R18, FAT3, HMCN2, MKLN1, DTNA, COL20A1, MYLK, TMEFF2, CHST8, AQP1, ARHGAP32, OLIG1, ELAVL1, PIP5K1C, CDKN2C, TJP2, HS6ST1, ENTPD2, ADCY5, SLC27A4, XPO6, CLU, BCOR, ASCL1, VEGFA, SEMA7A, CLASP2, ZNF667, SLC30A3, RASL12, ARC, NIPAL2, ZNF469, ACACA, PTPRJ, HIF3A, SLC6A1, MBTPS1, SVIL, ANXA2, RDH13, PPARGC1B, FOS, PPFIBP1, MYOF, RNF157, NHSL1, LMTK1, IL1RAP, SIX5, FADS2, IMMP2L, CPAMD8, PDXP, TNS2, TRHDE, GHR, SLIT2, ZNF365, ZNF114, CFDP1, SHROOM3, TIGD6, AGAP1, C19orf44, ITGA11, GPR158, CAMTA1, GALNTL6, DCLK2, FIBCD1, ADAMTS2, NALF1, SDC2, APC, PCDHGC5, LYPLA1, CNTN4, SLC25A18, CBLN2, ATF6B, EPHX1, THRAP3, CLDN14, SNX29, AKAP19, DUSP15, SORBS3, NEDD9, MYO1D, VPS26C, ANO3, KIF3B, WWP2, SHISAL1, KCNE4, MMRN2, SLC44A1, ZNF223, SMCO4, RGS6, LRCH3, SUFU, GPD2, LAMC3, MGMT, NECTIN1, FKBP1A, GLIS3, RFTN1, TNR, MVB12B, CRADD, PPP1R12B, HAPLN1, PLCD3, BRINP3, LMX1B, CA5B, SLC45A4, CDK2AP1, FARP2, SGPP2, PLCE1, URI1, FARS2, ABHD12, CSRNP3, MYL3, PRDM16, ATP13A5, MDFIC, MAST4, SLC7A8, NCAM1, TMEM123, EPHB1, OGDH, KIF1B, AHNAK, ACAP3, MATR3, MRPL41, SWAP70, SHANK2, SLITRK3, ANKS1A, ZNF551, RGS3, NR6A1, CPSF4L, ICOSLG, FAM53B, ZNF91, KCNAB1, GPR19, EXTL3, SEC14L2, PTTG1IP, VWA3B, RHOBTB1, RCOR2, SLC9A9, CFAP77, SEZ6L, CAV3, CD59, DAPK2, TRAF4, TRDMT1, DOP1B, TMEM196, OCIAD2, VANGL1, PAPPA, SLC8B1, C11orf96, AFAP1L2, KLF9, MYBPC1, CEP41, MAP3K6, TDRD12, LNX1, USP43, TP53BP2, SH3BGR, FRMD4A, CREB5, SIPA1L1, PDGFRL, UMODL1, TSPAN31, CRISPLD2, TTC3, WNK2, ZEB2, STK32B, ZNF536, PAH, DPP6, TSHZ1, GFAP, STON1-GTF2A1L, PRKDC, RAI1, FAM13C, ARHGAP18, CCND2, TMEM161A, OGFRL1, STAMBPL1, ASTN2, DPM2, LCAT, NXN, ZFAND5, KCNH1, RBFOX3, GAL3ST1, RREB1, PCDHGA8, PCDH7, NFIX, DBNL, CD44, LBH, FLNA, HAUS8, SH2B3, ENO1, ZNF343, ZBTB46, NSMF, SPEG, BASP1, TRAPPC3, ST18, CDRT4, NAV3, PRKCZ, NDUFB9, CTCFL, NFASC, POLN, DUSP4, DGKI, CSPG5, DLL3, SAMD12, EVI5L, RIT2, RBPMS, ST6GALNAC3, ID3, CARMIL1, GDNF, POFUT2, KIAA1614, SMIM19, ATF7IP2, FZD8, CAMKV, LRRN2, TTYH1, GTF2IRD1, TRAPPC10, PLPPR1, ZFP41, UBTD1, NRP2, RNF43, NCAM2, CPSF7, RBL1, CFAP95, DYRK1A, C1orf198, SHC2, RICTOR, ZNF260, EFCAB5, UPP2, FYN, IPO9, MAML2, FBXO7, PLAT, PRKCG, FAM181A, SMOC2, CNIH3, RRM2B, PNPLA7, KIF13B, COL6A3, LHCGR, ITPKB, NXNL2, ZC3H12C, PSEN1, COPE, MSN, CCDC149, MTMR7, CUEDC1, TNFRSF1A, CPNE4, NIBAN2, CACNA1G, MEX3B, SCAMP4, ADAMTSL3, BCAT1, GNPTAB, SLC19A1, DLL1, ZNF506, UNC5B, PCBP3, KCTD14, STK10, B3GAT1, FAM135B, TENM4, NRXN3, FAM110A, EPDR1, CHI3L2, DOCK9, ELK3, ACSL1, SORL1, PCDHGA11, FBXL8, VANGL2, WNT2, CHD7, CLCF1, SOHLH2, NELL1, RAPGEF1, PLAAT3, WASF1, NKAIN4, WNT3, ZNF512B, BICD2, CCDC9, INS-IGF2, FYB1, EGR3, CLMN, CKS1B, TGIF1, SLC7A11, UBE2V2, TBCD, HTRA1, IL33, GRK5, CTNNA2, NAA11, KCNB2, ALDH1A1, ZNF565, PRPF31, BAG3, ALDH1A2, CASTOR1, NECTIN2, ZNF264, DLEU7, NKAIN1, CEP97, PPP1R16B, PCDH11X, STON1, ZNF484, GADD45G, RAB17, ITGBL1, MAP4, KCNH2, ARHGAP45, FBLN5, BID, SHOC2, INAVA, SCG3, PIAS4, SHROOM4, KIAA0232, ALDH3B1, OAF, TSPAN14, SH3GL2, ZNF675, TAB1, PINX1, BHLHE40, ALPK3, ZNF324, PCDHGA6, PCDHGA9, CELF3, FGF12, GRAMD1B, QTGAL, TTL, MSR1, C14orf132, TLN2, MMP17, TRERF1, DOK7, ATF3, USP22, ALOX5AP, ZNF559-ZNF177, SRRM3, TMEM273, ZMYND8, ZNF704, UPP1, PRXL2A, TMEM63C, COG6, LGR6, SLC25A43, PRKG2, COA8, GPR139, CCDC80, CTBP2, SLC24A2, EHD3, RECK, DPYSL5, RFX4, MCAM, ATP2B4, ARHGEF2, ITGA9, DGCR2, URM1, ZNF366, CNTNAP4, NSUN2, ATP8A2, TUBA4A, SPRN, FAM187A, PPTC7, NRXN2, BOC, PAX6, PLEKHA2, OSBPL1A, CYYR1, TANC2, TMEM132C, FAIM2, ADGRB3, CAV1, ATP6V0A2, CDH23, CSMD2, SYNDIG1, MORN5, AHCYL1, FAM107A, DCSTAMP, SSPN, CEMIP, MED26, FXYD6, NRIP1, NAA60, ZFHX3, VPS13D, NCOR2, STOM, HUS1, ANXA6, WWC1, ZNF709, RAB33A, SYNPO2, DNAAF9, TSTD2, SCFD2, ENC1, SLC12A5, KLC1, ACACB, KIAA0319L, APP, PCARE, DTHD1, CBLN1, BDNF, THADA, MAN1C1, ZNF730, ZNF439, ABCC6, FOXO1, SHC3, KLHL25, TDRD7, PMEPA1, XYLT1, ERICH1, PSMA7, NTNG1, HTR2C, INF2, TMPRSS9, TACR1, PDE4B, ASIC4, SNTA1, ZNF568, LRRC75A, PDE4A, FAM171A1, GRIA4, ITGA8, UTRN, SAPCD2, PCNA, KIF3C, ALLC, HCN2, NTM, EIF4EBP1, WFS1, CABIN1, RYR1, GPC5, CHST3, SEMA4D, NOL4L, GAS1, ADAMTS7, SOX5, DRD3, TPCN1, SGTA, EPS8L1, CROCC, SGMS2, SLC14A2, KIF18B, SV2C, TCF7L1, DSE, ADAM33, CADPS, CACNA2D3, VXN, OSBPL5, CDK6, SCAMP1, MAP2K6, CHD1L, CERS6, DMTN, HOXC4, FAAP20, ARL6IP5, ATP1B2, CTNND2, ASAP3, TLE6, FOXK1, LIFR, LRRC7, PRUNE2, BAIAP2, S100B, PREX1, FYB2, HACD2, COL2A1, SYNE1, UBE2G2, MAPKAPK2, ABHD8, NPLOC4, MXI1, SYNPO, TMEM258, PTPRN2, ERGIC1, ASB2, JPH3, MBP, CORO1C, BRSK1, ATN1, GAS7, OPTC, DENND5A, ANXA11, BCR, CDHR3, ITGA3, HELZ, GAPVD1, GPR161, UTY, SLC18A1, SPRY1, KCNIP1, CRHR1, TACC2, ITGB4, DCX, MEGF6, AOPEP, ABCC1, COL22A1, CPA5, SYN3, NPSR1, PLEC, CRYAB, FN1, PARD3B, GABBR2, SLAIN1, RGMA, PANX1, CIRBP, BRF1, RIMS3, VCL, VASN, ERC1, AR, FOXJ1, IL16, SNRK, GFRA1, LGALS1, LDLRAD3, CNTN6, PSD3, CSRNP1, GATD3, S1PR2, NIBAN1, SLC44A5, DPYS, RIPOR2, MRPL15, SCRT2, ATP2C2, GGT1, PLEKHG6, NDUFAF5, LTBP1, ACSF2, FGGY, SOX7, SH3GL3, LEMD1, RARA, TGS1, RAB4A, MMP20, ETV5, PLIN4, ITGB5, MORC3, TSC22D1, GASK1A, CD180, COL5A1, RAB31, ZFR2, TTC23, FAM163A, TNS3, EPHA2, APLP1, DYSF, ADAMTS9, KHDRBS3, NNMT, KCNJ16, OPRD1, AURKAIP1, NLN, UBE2V1, SH3D19, TEDC1, KLHL14, PTPRB, TEKT5, SCOC, NFATC2, OSBPL3, PARP1, CDC73, CADM2, PCDHGA7, ABHD6, HSPB8, RELN, HPN, GEM, SLC16A7, PTGFRN, RFLNA, LIX1, FAM178B, FAM222B, ADAM29, C11orf58, FGFR2, SQLE, P3H2, TMC2, PTPRS, ACAN, ITGA6, NDRG3, SPOCK1, PTPN11, USP20, CA10, TPST2, BCL11B, TAF4, FCHSD2, DEPP1, HEPACAM, SHROOM2, MYT1, PITPNC1, TPD52, PDE4DIP, SH2D4A, RTKN, DARS1, HIP1, TIMP3, TRUB2, KCNIP3, RALGAPA2, MPZL1, IGDCC3, LIPA, HOOK2, TAB2, AUTS2, TCF12, CACNA1A, GRM7, HYAL1, FAM184B, SDK1, ELN, TCF7L2, SBF1, PLTP, TMEM72, PAQR8, MUC1, ITPRID1, PCNT, DNMT3B, SDC3, FBRSL1, SFRP1, DKK3, TRAF3IP2, ADPRHL1, SLC2A13, PCDHGC4, EFHD1, KANK2, DUSP26, DSCAML1, OVOL2, FAM20C, ESRRG, MAG, TCFL5, IGFBP7, NOL4, CSMD3, ELP4, NOVA2, FLNC, MED27, PALM2AKAP2, GFER, PLXNA4, CDH4, CRMP1, FBXO17, EIF2S2, BCO1, PCDHGB4, GNAO1, CACNG3, COL18A1, TLE2, SCYL3, SCMH1, AHCTF1, IGSF11, ANP32B, BCKDHB, DACT3, HSF4, RFX2, PBXIP1, SLC8A3, ADAMTS20, PKN1, ACSL6, MINDY4, PARD6G, RPS9, S100A2, FAM184A, TSC22D3, PBX3, DOHH, PRTFDC1, YIF1B, ACKR3, SPATA13, ADAMTSL1, TNFRSF8, ARFGEF1, PRKCA, MRGPRF, LDLRAP1, MACF1, CDH22, ZBTB48, CFAP299, PACRG, C10orf105, PSAT1, PLP1, LRP1, ALDH1L1, KCND3, LRRC4C, TMEM179, POU2AF1, SAMHD1, RABGAP1L, ELFN1, GTF3C6, RAB3B, DNM1, MMS19, SMOC1, SLCO4A1, OPCML, SPATA6L, BRSK2, ADCYAP1R1, AKAP1, SFXN5, CHSY3, DNAI2, CD96, SIM2, SOX6, PRKAA2, EEPD1, TMC6, RARB, AKNA, GLB1L3, ZFP82, SULF2, ADAMTS17, EYS, TAFA2, RUNX1, BMP8B, ANK2, EGFLAM, TECPR2, ADAT3, FIP1L1, GOLGA7B, PDPN, NMT1, BNC2, MYPN, TSNARE1, SMYD3, LMCD1, MRPL34, PCDHGA4, CDK19, IRAK2, KAT7, ARID3A, PCMTD2, VWC2, PXN, THOP1, CHDH, ZNF614, C1orf174, DGKG, MRPL58, UCK1, NMNAT2, MAP3K20, TAFA1, LAMC1, CAMSAP1, PRKCB, SH3PXD2A, BMP7, ZNF16, MYH15, EML2, PLLP, TNRC6B, TRPC4AP, RIMKLB, SNRPD2, RUSC2, RPTOR, CLEC16A, UBE2O, ZNF276, LMO2, HOXA5, MAP3K8, LINGO3, MAB21L2, SLC7A14, SLC16A9, PCDHGB6, LYPD6, EFEMP1, TJAP1, DOK5, BABAM2, ATG14, KCNN3, IGSF9B, MT2A, IFITM10, PRRX1, AK8, TMEM164, MAP2K2, CNTNAP5, DMAC2, COMMD1, TSPAN1, WASF2, ZFP30, MROH8, DNMBP, NDUFC2-KCTD14, HOGA1, ZNF618, AKAP6, SNTG1, LRRC4B, FAT4, AFAP1, LMNTD1, SGCZ, PLEKHG7, CPXM2, DDX10, HECW1, C19orf38, RHBDF1, CFAP161, ECH1, DST, TBC1D13, PTPRE, BTBD19, ARHGAP31, JUP, ENOX1, TRIM47, PIP5K1B, GPRC5A, SLC25A33, SGCD, PXYLP1, PCDHGA12, ANGPTL2, NDUFA13, FCHO1, NCOA2, LSS, SYNJ1, S100A11, MMP15, SMIM20, BCL2, OSBPL6, VSIG10L, FBN3, NLGN4X, ADAMTS18, NRP1, KIF26A, ADGRB1, MCTP1, FRMD5, DENND2B, ZNF160, DIDO1, PBX1, RFTN2, RYR3, ST8SIA5, CYP26B1, CARD14, HILPDA, LRIG1, C1orf87, CALD1, MRPS12, DNAJC7, ZER1, GHRHR, ASIC2, PTK2, TENM3, ASIC1, LPL, ADGRA2, SEMA6D, WLS, ITGB8, SYT2, FAM110B, MGLL, GRAMD2A, MEGF11, CYRIB, SEC14L5, NDRG1, POLR3H, KIF19, ARID1A, CAVIN1, BEST3, CHST9, UBE2R2, SIPA1L3, PON2, GFOD1, AK1, POMT1, WBP1L, GPD1, ARHGEF12, EPHA10, CERCAM, HOXA3, KAZN, UBE2W, SPSB1, WWOX, APPL2, USP25, CACNA1D, PPP2R3B, ZNF3, F3, LTBP3, MOB3B, PLSCR4, SCUBE2, HHIPL1, PLXDC2, CDS2, EMILIN2, PYGL, KCNMA1, TNK2, SOD2, CLASRP, TRIB2, CMTR1, SPRED3, NLGN1, GRHL3, TMEM50B, S100A10, TXNDC11, SLC6A6, RFT1, TMOD1, MAFK, IL17D, PTPRO, ECE2, SORBS2, PAPPA2, ZNF705A, LRFN2, UNC13A, CUX2, IYD, LHX2, LPP, CPLX4, RASSF4, NGEF, PCDHGA1, MIMS1, NUDCD3, FAM120B, WDR25, PCDH15, AGT, PAK3, DENND3, TIMM22, PDIA5, CDK18, ANTXR1, SPTBN4, RNF144A, ITPRIP, SLITRK1, FBXW4, GRIA3, REPS1, IGSF21, LURAP1L, SPATA12, CHN1, GALNT18, ACSBG1, KCNA2, SMPD3, JAKMIP3, EPB41L1, GSAP, KAT2B, C2orf80, CCDC146, ARMC2, DLGAP2, ECT2L, RHPN2, LMOD1, CCDC169-SOHLH2, NSG2, PCDHGA10, GALR1, SYT3, LRRC8A, ANOS1, ASS1, GAP43, LATS2, C4orf51, PCDH17, BIRC7, UTP25, CIB4, RORB, RAB27B, ROR1, KLHL21, ERBB3, CALCRL, CYGB, MYLK2, SMAD2, SLC44A3, ADORA1, XKR4, PRKAR1A, ZNRF3, DCC, CLVS1, HEXB, PCDHGA5, TOX2, LRRC74A, SHANK3, EEFSEC, ANKRD46, ARHGAP35, CLIP4, SNCAIP, LINGO1, CYTH1, PLB1, STX10, INPP4B, KDM4B, SH3BP2, ZMAT4, ABR, KIF13A, DRC11, TIMM50, DFFB, YBX3, STAT5B, PRODH, PIP4K2A, MYCN, STK40, C1QL1, CACNG2, DCLK1, PTPRF, ITGB1, HID1, DAAM1, TMEM163, KCNMB2, KCNIP2, ZNF254, RSRC1, TAX1BP1, CILK1, MAP3K1, SETBP1, ME3, MSI2, PLD1, MICU1, COLEC12, DNMT1, IWS1, IFNGR2, SAMD13, BCAS1, PSMG4, ZNF649, KAT6A, APBB2, GPR162, ZNF831, PRCP, CINP, INTS11, AFF3, PLAAT1, SESTD1, ZNF382, SFRP4
